Paper: PMC9809328
Source: Rummagene, which extracts columns of genes from supplementary tables. Genes are given as human symbols even where the study used another organism, and not in the table's order.

Column: jcav14p0009.nxml--Description
Caption: In order to better analyze the relationship between expression of CDK1, CDC**2**  Correlation Analysis between Expression of CDK1, CDK5, CDC20, CCNA2, CCNB1 and CCNB2 and Levels of Markers of Immune Cells in TIMERMonocyteCD115 (CSF1R)TAMCD68IL10M1 MacrophageIRF5COX2(PTGS2)M2 MacrophageVSIG4MS4A4A
Genes (6): MS4A4A, CD68, IL10, IRF5, STIM1, VSIG4
